Paper: PMC7914254
Source: Rummagene, which extracts columns of genes from supplementary tables. Genes are given as human symbols even where the study used another organism, and not in the table's order.

Column: 41392_2021_483_MOESM1_ESM.docx-0-Protein
Caption: or human THP-1 cells in a dose-dependent manner (Fig. 1a, b and Supplementary Fig. **1c–e**)  Supplemental Materials
Genes (21): NECAP2, SELP, CD14, GAK, HSPA1A, OCRL, PIKFYVE, GTF3A, FCHO1, TREM1, SELL, TLR4, MARCO, SELE, LY96, LY86, CXCR4, CD180, EGFR, SNX9, AAK1
